Source: Rummagene, which extracts columns of genes from supplementary tables. Genes are given as human symbols even where the study used another organism, and not in the table's order.

Genes (462): MAML1, NDUFV2, MYL4, SEC24B, DNAJB11, TPPP, NBN, SVIL, TMSB4Y, BCR, HSPA9, PSMB7, GPCPD1, SLC18A2, THOC1, EPS15, ZNF598, RAP2B, BMP8A, LINGO1, ERCC8, PAFAH1B2, TAX1BP1, SEMA5A, LY6D, GPER1, PPARG, COPS6, PLXNA2, HDAC11, INPP4A, MMP3, CCDC59, IL17RE, MFN1, UBE2O, TAF11, NDUFV1, MAD2L1, PFKFB2, HERC2, NFKBIZ, CREB3L4, EXOG, POT1, AR, ATP6V0B, NPLOC4, TMSB10, SURF4, ELP3, DOCK1, EIF2AK3, CEP63, PRPF6, PRDX3, CASP8, SLC6A3, GAPVD1, CORO1C, CEP192, CAMK1, BAG1, BCCIP, VIPR2, DYRK1A, BCHE, TRAF3, BID, HAND2, ATG4D, ANK1, ANXA1, PXN, PODXL2, IL13RA2, UBE2E2, LRRC3B, CRP, MAPK10, FOLH1, PEBP1, GAD1, NCR3LG1, NCR3, VPS35, OXTR, WAPL, NKD1, ITGA8, ZNF622, CCR10, AMOTL2, HVCN1, PRKACG, VTA1, ELMO2, STT3A, DDT, PLA2G6, P2RY10, RBL1, INS, SPECC1, HCAR2, CEP70, SLC26A2, FGD4, PIGF, WASHC3, PTPRN2, MPV17, DISC1, UBE2A, CSF2RB, CCDC122, THRAP3, SMO, PPP1R11, AMOT, LTBP1, GABRA2, PDAP1, YWHAE, EXO1, TNFSF11, SPOCK1, APOB, NCOR1, CBFB, OGT, NFKB2, COBL, PREP, STARD10, CUL2, EDEM2, CLEC10A, KDM5C, BTN3A1, SMAD7, SDHC, CSK, PFKL, PTPN6, FBXL13, KLHL20, FCN1, DSC3, PRKAA1, PSMA8, CAPN7, PDK4, CKAP5, FBXO6, RBP4, SLC2A4, AP1G2, AKT1S1, GNAL, DUSP6, NANOG, BCL2L11, ACE2, RBM14, POLR2C, LRRN3, PYY, GPAT3, CDH18, SREBF1, TXNRD2, EPHA7, UBE2Q1, FBXO9, ANG, ISG20, KDM2A, RAD9A, UBE3C, CD200, BMP3, FAM177A1, UBE3B, EPS15L1, ARFGEF3, PRC1, SYT14, CCT2, SLC39A8, SOCS6, CPT1A, NSG1, ATXN3, GNG4, PDPR, AHCTF1, SPPL2B, PIK3R5, LGI2, ABI3BP, CHMP2B, RNF41, EDEM3, ARL5B, NAALAD2, TPCN2, PLA2G10, GALR3, CDH2, VIP, MEA1, MAD2L2, G6PD, BTG1, SLC8A1, GSC, ATG3, RNF5, APEH, CHGA, IL9, HSF1, KANSL2, CCL23, CARMIL1, IER5, TFDP1, NFYC, STAR, UBE4A, CTLA4, PTPRF, RNF144A, ITGA3, SENP2, DUSP8, EIF2AK1, PITPNM2, NOL3, KIR3DL1, FGF23, TRIM21, CLEC2D, SCD, TRIB3, MMP9, ERMP1, ATP5MJ, EIF4E, CPNE3, SPAG9, CEP135, MTMR12, SCARB2, DLG1, ABCA2, ZNRF2, CAMKK1, PRKX, NDUFA11, NSD3, CHKA, OSBPL3, ADRA2B, SF3A3, SRR, NAGA, CACNA1A, ZNF804A, SLC25A12, SRD5A2, CRNKL1, TCF7, NAV3, PRSS16, GAN, KLHL42, KLK3, FGFR2, PRKCI, MEF2A, AMPH, NLRP2, TRPV1, CCL14, NAPRT, CHI3L1, LIG1, PAX4, KAT6B, DDX23, SATB1, TNFRSF18, ERBB3, KDM5A, HADH, TRIM4, CDC14A, ETFDH, ATG4B, DCP2, TBC1D8, NDUFB8, VCP, MLF1, IL21, MVP, STAG1, LEO1, CCNK, PHLPP1, MPC1, POLR2J, AKAP1, NUMBL, RELN, PLEKHA3, LDLR, A1BG, MGST1, WBP2, GDF6, RGS12, CDK17, ACAP3, PIK3C3, BMP2, TRPM3, PNMA1, UBE2G1, DDX41, TSPO2, LPAR6, MAPK12, CRHR1, RB1CC1, XRN1, CRTC3, UBE3D, ARC, PMAIP1, ANAPC4, IKZF1, NECTIN1, CD164, SNF8, TRIM27, HAUS2, ADNP2, EVL, CXCR6, FADS2, POLR2B, CUL5, MIS12, LRP6, LAMB1, UBAP1, UNC5D, SIRT1, LCMT1, LNX1, PRKD1, ANAPC7, TRIP6, NPY, LPL, COX10, UBA5, NUP153, TSC2, AZI2, TNIP1, ZAP70, SAMD8, H4C3, HDAC9, BCOR, NLRC3, HDAC4, ARHGAP5, FLNA, ZP3, OXR1, CDC27, ACAA1, BMPR1A, TRIO, GPHN, CACNB2, SYNGR1, HHAT, ING5, CORT, OASL, MAPT, CACNA1S, ETFA, GRIA2, RBM8A, SIRT7, GSKIP, LEPROT, BLZF1, IAPP, MIS18BP1, RIGI, PPP6R3, UQCR11, ERCC3, TUBA1C, AGL, CPT1B, IL12RB2, PIK3CD, TRAF6, EWSR1, PPIF, ADCY9, NPC2, GNAS, SESN2, PDS5A, COPS7B, CEBPE, FOXA1, ADH1B, ENO1, AXIN1, PDGFRA, SUMO1, PPT2, SMTNL2, HSPB6, MCTP2, IL22RA2, PRDX1, SLAMF7, B3GALNT1, DHX8, RFX1, PDPK1, SMC4, ABCB10, CARM1, GALR1, ARG2, FASN, STAM, BMP7, PDGFRB, API5, BECN1, MTMR1, DDRGK1, ZFYVE27, CDC23, LANCL2, TFB1M, IRAK2, RASGRF2
Column: 41591_2025_3957_MOESM2_ESM.xlsx-Table_6-Unnamed_18

Paper: PMC12618227
